Paper: PMC10279658
Source: Rummagene, which extracts columns of genes from supplementary tables. Genes are given as human symbols even where the study used another organism, and not in the table's order.

Column: 41467_2023_39334_MOESM1_ESM.pdf-2-Clifford
Caption: dots, each filled with a single hole spin such that we operate in the (1,1,1,**1)**  Supplementary Information
Genes (13): BBS9, C12orf57, C2, C3, C4A, C5, C6, C7, C9, NUCLEOLIN, PLAC8, SUPT20H, TBL1XR1
